Paper: PMC11632396
Source: Rummagene, which extracts columns of genes from supplementary tables. Genes are given as human symbols even where the study used another organism, and not in the table's order.

Column: CAM4-13-e70499.nxml-TABLE_2-Gene
Genes (20): ADAM28, ALB, CEACAM1, CEACAM6, CHRDL1, CLDN4, CLU, ELK3, IL1RN, ITIH4, KRT19, MUC16, OGN, PLAUR, PTX3, S100A14, S100A2, SLC44A4, STAB1, TFPI2

Column: CAM4-13-e70499-s001.docx-0-Additional_Genes
Genes (30): ABCB1, BECN1, CA11, CD274, CD276, CTLA4, DCK, EPHA3, FSCN1, HSPA5, IDO1, ITIH4, ITPRIP, MAP1LC3B, MSLN, MUC16, PDCD1LG2, PDE8B, PGAM1, PRKAA1, PRKAA2, PTGES2, RACGAP1, RASGRF2, RBP1, S100A2, S100A4, SLC29A1, SQSTM1, TMPO

Column: CAM4-13-e70499-s001.docx-1-Gene
Genes (158): ACVR1C, ADAM28, ADAMTS1, AKT2, ALB, ALDOA, ANGPTL2, APOE, AQP1, BECN1, BGN, BRMS1, CD24, CD276, CD34, CD36, CDC42, CDK14, CEACAM1, CEACAM6, CEP170, CHAD, CHRDL1, CHRNA7, CLDN4, CLDN7, CLEC2B, CLEC3B, CLU, COL1A2, COL5A1, CRIP2, CXCL12, CXCL17, CYBB, DAG1, DENR, DNAJC14, DPT, DPYSL3, EGLN2, EIF2AK3, EIF4E2, ELK3, EMCN, ENO1, EPAS1, EPHB3, ERBIN, ERMP1, FAM174B, FBLN1, FSCN1, GALNT7, GPI, GREM1, GSN, HIPK2, HK2, HOXB3, HSPA5, IGF1, IL1RN, INHBA, ISLR, ITGA11, ITGA3, ITGA8, ITGB6, ITIH4, ITM2A, JAM2, KCNJ8, KDR, KRIT1, KRT19, LAMA4, LDHA, LGALS1, LIFR, LY96, MAP1LC3B, MED23, MMP3, MMRN2, MTMR14, MUC16, NCAM1, NME1, NPR1, OAS1, OGN, OLFML2B, PDCD10, PECAM1, PGAM1, PGK1, PIK3CA, PKM, PKN1, PLA2G2A, PLAUR, PLEKHO1, PLXNC1, POSTN, PPP1R16B, PPP3R1, PROK2, PTPRB, PTTG1, PTX3, PYCARD, RAF1, RAMP2, RB1, RBL2, RBX1, RHOA, RRAS, RUNX1, S100A14, S100A2, S100A7, S1PR1, SERPINF1, SFRP1, SKP1, SLC29A1, SLC44A4, SLPI, SMAD4, SNAI2, SNRPF, SOX17, SP1, SPARCL1, STAB1, STAT1, SV2B, TACSTD2, TAL1, TEK, TFPI2, TGFB1, TGFBI, THBS2, TIMP2, TMPRSS4, TMUB2, TNFRSF12A, TNXB, TPM2, TWIST1, UBA52, VEGFB, VIT, VPS13A, WIPF1

Column: CAM4-13-e70499-s001.docx-2-Upstream_Regulator
Genes (45): AGT, ARNT, BMP2, CD38, CENPN, COMMD1, CR1L, CSF2, ESR2, FAS, FLCN, FOXA1, GLI1, HBEGF, HIF1A, HMGA1, HSF1, IL33, KAT2A, KLF6, MYC, NEUROG1, NFATC2, NQO1, OVOL2, PALMD, PGR, POU5F1, PSME3, RORC, SKIC2, SLC2A3, SMAD3, SP110, SPDEF, SPP1, SPRY2, SRF, STAT1, TGFB1, THBS2, TNFSF13B, TWIST2, USF1, YAP1
